Paper: PMC7794340
Gene lists read by software from the paper's tables and supplementary files (Rummagene). Names were converted to human gene symbols, whatever the organism studied; row order is not kept.

Column: 41598_2020_80274_MOESM2_ESM.xlsx-Sheet1-Unnamed_1
Caption: genes and 110 immune response-related genes were selected as candidate prognostic genes (Supplementary Table **S5**)  Supplementary Table
Genes (36): FOXM1 HMGB3 NEK2 MKI67 CCNB2 SPAG5 CCNE1 TRIP13 KIF18B CEP55 TTK CCNB1 CENPE UBE2C TOP2A CDC25C CDC45 AURKA EXO1 CDC20 RRM2 CENPA UBE2S KIFC1 BIRC5 CCNE2 PTTG1 CDC25A PRC1 CENPF CDK1 ZWINT MMP11 RACGAP1 AURKB BUB1B

Column: 41598_2020_80274_MOESM2_ESM.xlsx-Sheet1-Unnamed_3
Caption: genes and 110 immune response-related genes were selected as candidate prognostic genes (Supplementary Table **S5**)  Supplementary Table
Genes (103): SH2D1A SELL LY9 SIRPG TRAT1 CORO1A DOCK10 LTB CCR8 C1QA HLA-DRA EVI2B CXCL13 RIPOR2 CD19 DOCK2 CD79A CCR7 CD55 P2RY14 PLAC8 CD7 CD27 CD53 CD37 RHOF TNFRSF9 GZMK ICOS TNFRSF1B SRGN VNN2 CD96 CCR2 MAP3K14 FLT3LG LAX1 CCR10 LAPTM5 CXCL9 IRAG2 PTPRCAP TCL1A CD48 CCL19 CYTIP IL10RA TRAF3IP3 HLA-DMB STAT1 CR2 PPP1R16B CD3D GIMAP6 IL2RB BCL11B PTGDS CD8A CD247 CCDC69 GPR18 CD2 IL2RG XCL1 BTN3A2 BANK1 CD163 JCHAIN NCF4 FCN1 LTA PDCD1LG2 PLCL2 MS4A1 KLRB1 GZMB IL7R KIR3DL1 GZMA CD3G ITK UBASH3A LGALS2 LCK IFNG AIM2 ITGA4 CD69 PRKCB CTSW TNFRSF17 CD33 FYB1 CTLA4 PRF1 STAP1 PTPRC CD52 HLA-DPB1 CRTAM IL21R GPR171 SLAMF1
